Paper: PMC12366428
Gene lists read by software from the paper's tables and supplementary files (Rummagene). Names were converted to human gene symbols, whatever the organism studied; row order is not kept.

Column: cdr-8-30.nxml-Table_1-Target
Genes (5): EZH2 FOXO3 HOXA9 KIT MAP4K3
